Gene lists read by software from the paper's tables and supplementary files (Rummagene). Names were converted to human gene symbols, whatever the organism studied; row order is not kept.

Genes (6): CD207, CD4, CD8A, FOXP3, KIT, PTPRC
Column: fcell-07-00068.nxml--Localization

Paper: PMC6514232
